Paper: PMC13545790
Gene lists read by software from the paper's tables and supplementary files (Rummagene). Names were converted to human gene symbols, whatever the organism studied; row order is not kept.

Column: v1.xml-Table_3-miRNA
Genes (19): PCDHA2, CDH1, CASP6, CASP2, APAF1, SMAD3, CASP9, ITGB8, MMP14, BAX, EGFR, CTNND1, CTNND2, CASP10, MMP2, CTNNB1, CASP8, CNTN4, PCDHA1
